Paper: PMC5854563
Source: Rummagene, which extracts columns of genes from supplementary tables. Genes are given as human symbols even where the study used another organism, and not in the table's order.

Column: v1.xml-TABLE_1-Gene
Genes (22): KIFAP3 AHR HOOK1 UFL1 NKAIN2 APLF PCNX1 WDPCP CRYZ VPS13C FAM76B CACNA2D1 ADH7 ARPP21 C18orf54 TRDN ZNF608 WDR36 ODF2L DHTKD1 CACNA1D CGNL1
